Gene lists read by software from the paper's tables and supplementary files (Rummagene). Names were converted to human gene symbols, whatever the organism studied; row order is not kept.

Genes (12): C4B, C2, C9, SUPT20H, OCA2, TBL1XR1, BBS9, NUCLEOLIN, C3, C7, C6, C4A
Column: 41598_2024_67563_MOESM1_ESM.docx-5-Unnamed_0

Paper: PMC11271525
